Paper: PMC12399156
Source: Rummagene, which extracts columns of genes from supplementary tables. Genes are given as human symbols even where the study used another organism, and not in the table's order.

Column: mmc1.docx-2-Gene
Genes (6): ERBB3 GAPDH DCLK1 RUNX2 PRKCH PARM1
